Paper: PMC11381866
Source: Rummagene, which extracts columns of genes from supplementary tables. Genes are given as human symbols even where the study used another organism, and not in the table's order.

Column: mmc2.pdf-1-Unnamed_0
Genes (7): CCL17, IL22, SERPINB4, CCL27, CCL26, CCL22, CCL18
